Source: Rummagene, which extracts columns of genes from supplementary tables. Genes are given as human symbols even where the study used another organism, and not in the table's order.

Genes (32): LIPA, DHCR7, FDPS, GPD2, GLA, SCD, ACLY, ACSL1, SC5D, HMGCR, HADHA, ABHD5, ELOVL5, PSAP, CRAT, GLB1, CYP1B1, SPHK2, CYP27A1, ACSL3, IDI1, EBP, ACSL4, PLIN2, TPI1, GBA1, ACSL5, FADS1, DEGS1, PLSCR1, SOAT1, LSS
Column: emmm0002-0258.nxml--Gene
Caption: lipid catabolism and synthesis were markedly upregulated in the transcriptome of the TB granuloma (**Table 1**)  Genes encoding enzymes involved in lipid metabolismABHD5ACLYACSL1ACSL3ACSL4ACSL5ADFPCRATCYP1B1CYP27A1DEGS1DHCR7EBPELOVL5FADS1FDPSGBAGLAGLB1GPD2HADHAHMGCRIDI1LIPALSSPLSCR1PSAPSCDSC5DLSOAT1SPHK2TPI1

Paper: PMC2913288
